Paper: PMC8066821
Source: Rummagene, which extracts columns of genes from supplementary tables. Genes are given as human symbols even where the study used another organism, and not in the table's order.

Column: antioxidants-10-00520.nxml--Tissue
Caption: show an increase in the levels of ETFDH, CHDH, DHODH, PRODH and PRODH2 [3] (**Table 1**)  Levels of the CoQ-linked proteins in Coq9R239X mice compared to Coq9+/+ mice. The values are expressed as Log2 (Fold-Change (Coq9R239X/Coq9+/+)). Data obtained from Reference [3]ProteinSQORGPD2ETFDHCHDHDHODHPRODHPRODH2
Genes (7): GPD2 ETFDH DHODH SQOR PRODH2 PRODH CHDH
